Paper: PMC9744288
Source: Rummagene, which extracts columns of genes from supplementary tables. Genes are given as human symbols even where the study used another organism, and not in the table's order.

Column: pone.0278535.pdf-1-Item; pone.0278535.s001.pdf-0-Unnamed_0
Caption: suitable for Bhutan. We therefore, designed a questionnaire for the purpose for this study (**S1 File**)  KAP COVID-19 preventive measures survey questionnaire Bhutan.(PDF)  Click here for additional data file
Genes (7): KRT1 KRT10 KRT3 KRT4 KRT5 KRT7 KRT9
